Paper: PMC9397076
Source: Rummagene, which extracts columns of genes from supplementary tables. Genes are given as human symbols even where the study used another organism, and not in the table's order.

Column: pathophysiology-29-00035.nxml--Gene_s
Caption: (HSAN-IX) is due to a mutation of the TECPR2 gene located on Chromosome 14 (**Table 2**)  Monogenic disorders featuring pain insensitivitySPTLC1 (HSAN-IA); SPTLC2 (HSAN-IC)WNK1 (HSAN-IIA)KIF1AFAM134BSCN9A (HSAN-IID)IKBKAPTRKANGFβDSTSCN11APRDM12TECPR2
Genes (6): DST ELP1 NTRK1 PRDM12 SCN11A TECPR2
